Gene lists read by software from the paper's tables and supplementary files (Rummagene). Names were converted to human gene symbols, whatever the organism studied; row order is not kept.

Genes (23): CEBPA, MAX, HNF4G, RUNX1T1, FOXA1, ELF1, MED1, HDAC1, BRD4, KLF5, YY1, FOXA2, GATA3, FLI1, TFAP4, NFIC, NR2F2, GABPA, MAZ, SPI1, EP300, E2F1, ESR1
Column: tcr-13-07-3495-supplementary.pdf-2-TF

Genes (6): MMP10, MMP1, SRPX, TPX2, HIGD1A, PPARGC1A
Column: tcr-13-07-3495-supplementary.pdf-2-mRNA_1

Genes (23): FOXP1, BRD4, GATA1, JUN, USF2, FOXA2, MAX, AR, GRHL2, MYOD1, CDK9, ETS1, CEBPA, EP300, GATA4, FLI1, FOSL1, FOXA1, GABPA, USF1, CREB1, MITF, BRD2
Column: tcr-13-07-3495-supplementary.pdf-2-TF_1

Genes (26): TBP, MYBL2, GTF2B, ELK4, ETS1, SMC3, E2F1, SPI1, ELK1, GABPA, SP1, NFYB, STAG1, ELF1, CREB1, ZBTB7A, NFYA, RAD21, ETV1, PPARG, CEBPB, HDAC1, POLR2A, CTCF, ERG, NOTCH1
Column: tcr-13-07-3495-supplementary.pdf-2-TF_2

Genes (16): EWSR1, RBMX, U2AF2, PRPF8, HNRNPC, ALYREF, U2AF1, TARDBP, RNPS1, SCAF8, CSTF2T, CSTF2, HNRNPL, RBM10, SCAF4, ELAVL1
Column: tcr-13-07-3495-supplementary.pdf-3-RBP

Genes (25): U2AF2, CPSF7, EIF4A3, GRWD1, U2AF1, FXR2, DDX3X, SRSF7, CSTF2T, HNRNPA2B1, BCLAF1, FMR1, AQR, FXR1, CSTF2, G3BP1, CTCF, FIP1L1, UPF1, EWSR1, ELAVL1, ALYREF, HDLBP, DDX54, CPSF6
Column: tcr-13-07-3495-supplementary.pdf-3-RBP_1

Genes (25): YTHDC1, IGF2BP2, RNPS1, U2AF2, SRSF1, IGF2BP3, RBMX, YBX1, SCAF4, MTDH, TARDBP, ILF3, SRSF7, NUDT21, TRA2A, RBM10, RBM20, PRPF8, RBFOX2, LIN28B, WDR4, U2AF1, IGF2BP1, SCAF8, RBM15
Column: tcr-13-07-3495-supplementary.pdf-3-RBP_2

Paper: PMC11319979
